Paper: PMC8602203
Source: Rummagene, which extracts columns of genes from supplementary tables. Genes are given as human symbols even where the study used another organism, and not in the table's order.

Column: Table7.XLSX-特征基因结果-C
Caption: Click here for additional data file
Genes (13): ADGRG1 CCDC102A CLDND2 FGFBP2 KLRD1 NCALD PRKCH PRR5 PRSS23 RUNX3 S1PR5 SBK1 SKAP1

Column: Table4.XLSX-Sheet1-Probes
Caption: Click here for additional data file
Genes (25): ADGRG1 CCDC102A CD247 CEP78 CLDND2 CTSW ENPP4 FGFBP2 HOPX IL2RB KLRD1 MATK NCALD NKG7 PRF1 PRKCH PRR5 PRSS23 RUNX3 S1PR5 SBK1 SKAP1 TGFBR3 TSEN54 TTC38

Column: Table8.XLSX-string_interactions-node1
Caption: Click here for additional data file
Genes (18): ADGRG1 CCDC102A CD247 CTSW FBL FGFBP2 HOPX IL2RB KLRD1 MATK NCALD NKG7 PRF1 PRKCH PRSS23 RPL14 RUNX3 TGFBR3

Column: Table8.XLSX-string_interactions-node2
Caption: Click here for additional data file
Genes (20): ADGRG1 CTSW FGFBP2 HOPX IL2RB KLRD1 MATK NCALD NKG7 PRF1 PRKCH PRSS23 RPL14 RPS28 RUNX3 S1PR5 SKAP1 TGFBR3 TSEN54 TTC38
